Source: Rummagene, which extracts columns of genes from supplementary tables. Genes are given as human symbols even where the study used another organism, and not in the table's order.

Genes (7): COL2A1, MMP7, CCND1, MMP12, ACTA2, COL3A1, COL1A1
Column: 41598_2025_33936_MOESM1_ESM.docx-6-Gene

Paper: PMC12852799
